Source: Rummagene, which extracts columns of genes from supplementary tables. Genes are given as human symbols even where the study used another organism, and not in the table's order.

Genes (41): PSMB10 IRF1 GYS1 UBE2L6 STOM SOCS1 DLL1 USP18 MMP14 IRF7 IFITM1 BAK1 WARS1 TRAFD1 HK1 PSMB8 C3 NOD1 ISG20 PSEN2 EPSTI1 SPSB1 POR DTX4 BCL6 TAPBP RAP2B TAP1 NDRG1 TGM2 APOL6 CEBPB LTBR ZFP36 ANGPTL4 BAZ2A ACVR1B TNFRSF1A SMAD7 ADAR OAS3
Column: mbo002183813st8.xlsx-Table_S8A-Unnamed_1

Genes (8): TOB1 PIDD1 CEBPA PDGFA JAG2 DEF6 RALGDS BAIAP2
Column: mbo002183813st8.xlsx-Table_S8B-Unnamed_1

Genes (281): SMO ID3 PHF19 MRM2 ST3GAL5 TOP6BL ZNF18 RBM34 ANKS6 RHOB MAST3 FAM171A2 KIAA0513 RTN3 TCF19 LIG1 ZXDC NFKBID ABHD11 NPIPA1 RNF166 RECQL4 RBBP7 ISL2 NRBP2 LRRC45 ACYP1 BUD13 ANKRD13A ZNF250 SPTLC3 FAM216A ACACB GCSH SKP2 EIF4EBP1 POU6F1 LCAT GRB10 SLC4A11 BAIAP2 CDIP1 CDKN2C LPAR2 FBXO41 FNDC10 ARMC10 ARHGAP35 UBQLN4 SDC4 CFAP119 GAL FSTL3 NAP1L4 RHBDL1 DISP1 GABBR2 PCNT TBXA2R STAMBPL1 NCKIPSD HOXC11 C21orf58 TBC1D24 ZNF786 PMS2 HAUS8 ANP32A YDJC ZNF324 HTRA3 KCNK2 TADA1 ANKH RASIP1 PXMP2 STARD7 SLC29A1 GTF3A PRR19 CARD9 EEF1AKMT1 LRIG3 CBS CEBPA C1orf174 WTIP ZNF69 SLC25A22 GAREM2 ACTR5 CDKL1 PGRMC2 ING2 TMEM240 RGS12 RASSF7 PRKAG2 LSR ELMO1 TMEM38A PARP16 MAZ HAGHL RAB40B PGBD2 ENDOD1 MAGEE1 GSDMB FOXD1 FAM185A BOK PLP2 NINL FBF1 MTCL1 ITPKA TPRN FANCC HHEX DIS3L ATPAF1 PUSL1 PRPSAP2 NMB TRIM28 ACTR3B FOXRED2 GIT1 COX20 TMC7 CDCA7L SLC10A3 SSBP2 ZNHIT3 CTDSPL CISD2 CAMK2A TTC19 PITX2 MYORG ERLIN1 KLF2 KIF26B ULK3 PFKP LRRC24 PABPC1L RASSF1 C3orf80 PIDD1 TPMT PCK2 PAXX TMEM18 PC SPAG4 HEMK2 APEX1 NTF3 TUFT1 ARSI GRAMD1B FZD1 GTPBP3 GALNT14 KMT5A TRIM45 C22orf31 SH3RF1 MTMR4 TCFL5 TOR3A TREH ARF6 ANKRD13B BAG2 TIMCC NECAB3 PHACTR3 SHOX2 ACOT7 PDCL3 PDE6D RAD51 MRPS26 CKB SSBP3 PRMT6 CAMKK1 KCNC4 SMCO4 RALGDS SLC2A4RG CPOX ZNF703 C9orf40 EXO5 ZC4H2 TMEM131L SMYD2 ALKBH2 NDUFAF6 PIK3C2B RNF208 PDGFA COQ2 GNL1 AP4M1 SRD5A1 DGCR8 SLC23A3 PBX3 PRSS36 SMAD6 BCAT2 CKLF FAM53A UBL4A DYNC2I2 CLDN23 LSM14B EXOG PDP2 CNNM1 PRICKLE1 TTC7A CELSR3 PCDH7 LCMT2 HIC2 AGAP3 TOB1 RNF157 THEM6 EPHA4 RBFA ABHD6 CTNNBIP1 POP7 THAP7 BCORL1 CHRAC1 NDOR1 HAUS7 DIAPH1 JAG2 DOCK2 CTXN1 IFT25 MRPL17 USP51 ARL3 DEF6 CHAF1A TIGD5 B4GALNT4 SMYD4 EPHB4 LRRC42 IQCC TAMALIN LDLRAP1 CBX1 CHCHD4 SCD5 FN3KRP SCRIB DUSP4 MBD3 RAB4A TTYH2 CNN3 FAM171A1 MMP17 SIVA1 CIAO2A C6orf136 PPA2 CTBP2 EFNA5
Column: mbo002183813st3.xlsx-TableS3A-Table_S3A_Figure_4A_Parasites-induced_gene_expressional_changes_that_are_masked_in_a_Myr1-dependent_manner

Genes (161): ITPKC NECAP1 ZFYVE28 AMOTL2 FBXO6 STARD13 PHACTR1 MOB3C HJURP IRF7 ANGPTL4 BTBD9 SLC25A44 RAB3IL1 PSMB10 IFFO2 GTSE1 CDC42EP2 HLX ABCF3 CTNND1 STARD8 ZNF689 WARS1 HSD17B7 LZTR1 VGLL4 STOM IFITM1 RRAGC HS6ST1 SH3BP2 FLOT2 KIF20A GATAD2B UBE3B ADAR APOL1 CDCA3 RAP2B SPRED3 HELZ2 EMILIN2 FCRLB TAF8 A4GALT EXD2 SIPA1L2 CEBPB SFXN5 IL19 DHX8 MMP1 TRIM69 CCDC69 KCNE4 LRRC32 ABCG1 TTC9C TRIM16 TBC1D22B DHX16 ZFYVE26 COPG1 WBP2 NATD1 SOCS1 MMP14 LRP10 RIPOR3 OAS3 TMEM217 BAG3 DLL1 KCTD10 ARF3 SBNO2 ETV7 TNFRSF1A BCL6 SYS1 IRF1 ELL TRAFD1 NOD1 TMEM115 MAPK14 IP6K1 RGMA MED8 MAVS ZFP36 SPATA31E1 SPSB1 MAX COASY FPGS MED27 AP5Z1 EPSTI1 DENND2B ELMO2 APOL6 PITRM1 HK1 SUPT6H PLEKHM2 RNF24 ASPHD2 SMAD7 SEC24C ISG20 ZDHHC9 BAZ2A PSMB8 FAM234B ISY1-RAB43 GBF1 ASB6 RGS4 SEMA4B TAP1 SLC15A3 FAM107A FAM43A PPFIBP2 ACSS3 JAK3 PPM1H ATG13 BAK1 SHC1 CHI3L1 TRAPPC3 RNF185 WBP1L NDRG1 ACVR1B TBC1D2B BTN3A1 PSEN2 TEP1 POLR3A TRAF3IP2 POR PNKD TAPBP LTBR COL27A1 GYS1 DTX4 C3 C6orf132 PLK1 RAB5B UBE2L6 PRDM1 GYG2 TGM2 USP18 SZT2
Column: mbo002183813st3.xlsx-TableS3B-Table_S3B_Figure_4B_Parasites-induced_gene_expressional_changes_that_are_masked_in_a_Myr1-dependent_manner

Genes (677): KCNK2 TMEM100 PIM3 CAMSAP1 DEF6 ARMC10 TRIM71 CTDSPL PRPS2 KLHL26 KBTBD11 H2AZ1 QRICH2 NOLC1 GATA4 POLR2H NRGN PTGER2 TOP6BL ULBP3 SCLY QSOX2 GNAZ GEMIN5 NUCLEOLIN CHCHD4 SRSF2 COQ2 TOB1 TBC1D24 EEF1AKMT1 RAB40B PRKX ITPKA GDF6 CKS2 GCK BHLHE22 GAB2 ENDOD1 PPP1R3C PGAM5 SHOX2 BCORL1 GMNN SMAD6 ADGRA3 WNT16 CDCA7L TFAP4 RELL2 ST3GAL1 STOX1 PABPC1L ZC4H2 PBX3 FOXD1 C3orf80 C2CD4B MRPS26 CHRNA3 ZNF551 CYP2S1 EGR3 SNAP25 FKBP5 GPR63 AKAP1 BCOR B4GALNT4 UBL4A RDH8 TMEM121B NRG1 MTHFS FN3KRP NR2F1 RFLNB HEMK2 COA7 ACTR5 PCNT TRIM45 C6orf136 EIF4EBP1 AREG ARL6IP6 CHRAC1 CKLF NQO2 H2AX NAP1L4 TMEM18 ISL2 DIS3L SPAG4 IRF5 TADA1 ILDR2 BDNF ZDHHC18 NCAPD3 MAP3K21 IFT25 ARG2 KLF2 TOR3A ID4 ZNF385D NRTN FAM111B NPPC SCRIB TMPO HOXC11 PPM1G NCR3LG1 POPDC1 ARHGAP6 KCNG3 PLP2 TCHH CFAP119 GCSH JADE1 ID3 PTGER4 GPHN HELLS ING5 COCH TMEM221 NOP56 WNT10B SYNM RASEF CEBPA BCAT2 RNF150 UBR7 GPT2 ST7 SDC4 ABHD6 NUDT11 FZD7 CHEK1 FN3K BCL2L11 RHBDL1 NXPH3 HAUS7 PRXL2C TTC6 TOP3A CITED2 PFKP UCK2 PAXIP1 CASP6 PAICS SIN3A FAM171A2 SPTLC3 EN1 BDH1 CNNM1 ADPRHL1 COL2A1 SRSF12 CARD9 AMPH PEG10 LRP5 GRB10 EFR3B PER3 DISP1 CCDC88C CDIP1 ZBED4 CREB5 RASSF7 FOXO1 GIPC3 FUS ANKRD13A PTPN3 INHBB PCDH7 POFUT3 ZNF367 EXO5 PCK2 ELMO1 ESR2 RRS1 NDOR1 ZNF541 SRD5A1 LCMT2 BMP2 MMP17 CHSY3 PTPMT1 BICDL1 PELI3 DGCR8 CACYBP AVPI1 TPBGL TTLL4 AGPAT5 MBD3 PRSS36 NAF1 RELN PRR5L FBXL13 SLFN13 ZNF718 TMEM131L APEX2 RCC1 OXCT1 SPINDOC ID2 ISM1 ING2 KHDRBS3 KCNJ8 SV2B SNN LONRF2 CDKL1 MAD2L2 H3C14 M6PR POP7 MSL1 XPO5 KLHL23 DZIP1L UBAP2 FEN1 WEE1 DONSON TTC7A PRPS1 NEFH NEDD9 EXOG FABP5 TXNRD1 TUBGCP3 KCNK3 RIPOR2 GAL E2F7 URB2 CLN6 AGAP3 GABBR1 ST3GAL6 RTN3 SRSF7 NFKBID FAM185A NDUFAF6 BZW2 PODXL2 CNBP ESS2 GEMIN4 SLC25A17 SLC1A5 ARGLU1 SLC10A6 ANKRD27 PRKAG2 ARRDC2 CCNE2 PRR19 RBM34 ENOPH1 GOLM1 SEPHS1 GRAMD1B PA2G4 TRIM28 GNL1 MCM9 ACYP1 TAF4 CUZD1 SLC35G2 FZD3 TRPC3 SARM1 RBBP7 SCML2 ZDHHC23 THAP7 NUDT19 MEX3B SLC35F2 LSM14B FNDC10 OLFM1 MSH2 NUP210 SS18L2 UBE2S CTNNBIP1 HTRA2 SH3RF1 GTF3A RCE1 MRPL17 BCL2 PDXP POLR1E SLC5A6 LRRC4B GMPS ISG20L2 PROSER2 SINHCAF PHACTR3 DUSP4 IL20RA YDJC PGBD2 ZBTB8A TMEM51 STAMBPL1 C3orf70 MAP6D1 TFDP1 STMN1 CAMKK1 GJA5 CSRP1 TPRN TMSB15B GPAT2 LRRC45 RFC2 NMB ZNF250 POLE3 SNCAIP CTXN1 ZNF607 TGFBR3L POLE2 FERMT1 CHKA PRICKLE1 CCDC85C SHISA2 TTI1 BARD1 ST3GAL5 ADORA2B NFKBIB ZNF703 EFNA5 RASSF1 FKBP4 BARX1 FAM216A KIT TTYH2 HIC2 VKORC1L1 POLR2D RAB4A CIAO2A CITED4 E2F5 C1orf174 SLFNL1 TMEM38A MPV17L TLCD3A CNOT9 IRX2 CTBP2 KCNH1 ALKBH2 LAPTM4B HTRA3 DHX33 TAF5L SETD6 SET GDF1 CFAP45 PAXX DSN1 SHISA9 HAS3 SLC25A13 ACTR3B PRMT6 ARL3 NDUFAF2 WDR5 PKP4 PITPNM1 TREH ACOT7 MSX1 PDLIM3 FAM117B VASH2 GJA9 DPYSL4 H3C15 SMYD4 RAD9A CENPN ASPNAT PDCL3 POLD3 COX20 CXCL16 PER2 KMT5A MRTO4 LRIG3 POLR1G LRATD2 MAPRE1 MTMR4 PSMG1 ARF6 PPA2 ISOC1 RAB6B LLGL2 ANKRD13B GSDMB AUTS2 KCNK5 SLC7A6 RHOB EXOSC2 CHST1 GGA2 CHST10 LDHA TMEM240 ICOSLG PUSL1 SUV39H2 DACT1 POU3F1 H4C15 DCAF1 TENT5C RBFA CAMK2A SLC25A4 MBOAT2 NSUN4 HNRNPD DDX55 ULK3 DYNLL2 DOCK2 PTHLH TPMT TMEM52 DGKD BRSK2 SLC25A29 CPOX INSM1 SKP2 ULBP1 SKIDA1 C22orf31 MCUR1 SOCS2 PGRMC2 CCND3 C6orf141 PIK3C2B FZD8 MPP1 FBRSL1 ULBP2 PACC1 CDKN2C USP51 BCL11B TUSC1 RANBP1 RPL36A KCNMB3 ACACB BUD13 FBL FLAD1 C9orf40 FAM161A ADCK2 HMGB3 LRRC24 LDLRAP1 DOP1B MRM2 RNF157 LSR ZNF324 SLC25A22 CMC2 SPOCK2 CLCF1 SMYD2 ARHGAP35 ARTN ZNF418 BOK TUBGCP4 PINX1 CCT2 CCDC78 RASIP1 RASSF3 RHEB OTULIN RRP1B TIMCC ALDH1B1 USP49 BTG3 PM20D2 BAG2 GABBR2 PIGL BEGAIN TIGD5 DBR1 RRP7A PC KCNF1 ZNF69 MAZ POGK ZBTB14 EPHA4 KIF26B JAG2 GJB2 SRRT GALNT14 ODC1 NKX2-8 NCAPH2 FOS PER1 LSM11 CLSPN RHEBL1 H3-3A FOXRED2 RNF32 RPA2 ENOSF1 NT5DC3 TIMM8A YY1 HSPA12A TMSB15A AP4M1 GIT1 SMO LRRC8B AP3M2 ZNF48 GRM2 PRPSAP2 KCTD14 EPHB4 MSH6 PABPC4 ERLIN1 KCNK13 MCM6 CHAC2 ITPRIP WTIP KCP SLC15A4 UCK1 ZNHIT3 GPRASP1 COLGALT1 YWHAH CLDN23 IGSF9 SPATS2 ZNF786 RBMX ATPAF1 GARNL3 STARD7 SSTR1 PMS2 ANP32A ABHD3 KLF4 ARHGEF4 CORO7 GEM PDP2 MAT2A CMTM4 PPARGC1B SLC23A3 DDX31 CBX1 COL5A3 OSBPL6 HNRNPF ANKS6 SLC25A5 SLC31A1 ZXDC NR1D1 TM7SF3 ZIC2 RRP1 FBXO41 MAGEE1 UBQLN4 NHERF1 SH3BP5 KPNB1 ZNF620 TCFL5 ATF5 CNN3 TMEM268 LRRC42 ANKH BAIAP2 DKC1 PITX2 TMEM132E ABCG2 PXMP2 SFXN1 SULT1C4 APEX1 DEPDC5 PARP16 HAUS2 SIVA1 CISD2 ZBTB42 HSPA14 NPIPA1 SUMO2 UBIAD1 POLR3K GRK3 USP31 NEFM LRFN1 TMTC4 SLC25A33 DIAPH1 TTC19
Column: mbo002183813st2.xlsx-TableS2A-Table_S2A_Figure_3A_A_comparison_of_gene_sets_affected_in_a_MYR1-dependent_manner_-_MYR1-dependent_ASP5-independent

Genes (468): CDK2 ABI3 RNF19B RGS20 RFX2 SFI1 CD83 NINL PSTK RUSC1 RTL9 GPR161 DDX11 EFS PPARD FGFRL1 PKMYT1 BRI3BP IL17RB TLE3 C2CD2 HAUS8 MAMLD1 TUFT1 HIP1 ZNF232 NFIB EMILIN3 CELSR3 NECAB3 DNMT1 FGFR2 BRD3 CHDH NFATC1 BEND3 ERVMER34-1 NR4A1 DTL ZNF514 NPTX2 RBPMS2 KLF16 OPN3 PDE7A TMEM121 HAS1 HNRNPAB ENO2 TYMS NUP62 RPS6KA1 UBTF RASL11B BACH2 AJAP1 METTL21A TCF7 ZNRF3 POLD1 STRIP2 GINS2 ERN1 SHANK3 FZD5 PITPNC1 ARRB2 C21orf58 DYNC2I2 C1orf35 BMP6 ZNF789 PLEKHH3 INA NR2C2AP TMEM201 PROK2 SH2B2 B4GALNT3 MARCKSL1 FAM222A IQCC ABTB2 CSPG5 SLC2A4 SLC41A1 WDR76 SLCO4A1 LIN52 KLF11 LMNB1 CBS RGS10 DOT1L MEX3D ABHD11 RAMP1 RAC3 C17orf58 DERL3 SCARB1 TRAF4 XRCC3 TLNRD1 UHRF1 BAIAP2L1 CHAF1B TONSL CDCA7 ZNF296 CRY2 DGAT2 PKN3 CTPS1 C1orf21 FANCE SLC29A1 L2HGDH SFMBT1 CDH24 PROCA1 GPRIN1 FAM53A ANKRD33B SYNGR3 ATP1B1 KIAA0513 SPTB RPP25 TCF20 H4C14 DUSP1 MCM4 GLI2 ORC1 SPIRE2 TMEM164 ZDHHC14 SLC71A2 ACD KHK TIPIN RTN4RL1 MCAM BRME1 NUDT8 SLC30A3 CKB CDC25A HMCES SOBP PARP1 BRICD5 EPPK1 LDAF1 SCD5 FOXP4 TRAF1 RDH13 SSTR2 PLCXD1 ATRIP LIG1 GTPBP3 P4HA3 MAFB MTHFD1 FANCA MICAL3 ZYG11A PDE4A PRIM1 NFATC2IP B4GALNT1 TELO2 KCNG1 FAXC LHX2 ANKLE1 PIDD1 ATP11A TCF3 MCM7 ALOX12 PRR18 INSR CALML4 STXBP6 SIK1 HAND1 STK4 TRAF2 NT5M LPAR2 NETO2 IRX3 BCL7A SLC2A4RG CDK5R1 THEM6 SLC1A4 TNFRSF10A CSRP2 CASKIN1 GPR157 RNF208 FOSB RALGDS FADS1 GPR3 SFXN2 HHEX GFOD1 WNT1 BCL9 RASSF5 FAM171A1 STX11 JOSD1 KISS1R POU6F1 ZMYND19 MESP1 NTAQ1 LCAT TACSTD2 LIPE CYP2D7 PGP NXT1 FZD1 CLTCL1 ALKAL2 GINS1 PARD6G PIK3R3 TMEM200B PASK ADNP2 FNDC1 HBEGF NOTCH1 CHRNA5 DNAJC9 NECTIN1 SLC7A1 CABLES2 PSMC3IP MYORG ORC6 TGIF2 ANP32B CNIH2 SLC4A11 ADCY1 RFC5 BLTP3A DUSP5 RFWD3 SIMC1 FZD9 SPATA33 E2F2 FANCC ZNF468 FOXC2 NOS2 N4BP3 RNASEH2B EZR HUNK KDM2B TFR2 RPIA PAQR4 TP73 FOXA1 MPP3 PARP2 ANKMY1 XYLB FASN GJC1 PHF13 SAMD1 EPOP CEP72 TBXA2R DCLRE1B CGAS MMP9 HCN3 SIRAL2 RHBDL3 HPDL KIF26A BHLHE41 EHD1 LRP8 PLAGL1 MYO19 TMC7 NASP CENPM SFXN4 PDE6D SLC19A1 RASD2 FGFR3 UCP2 SLC46A1 LGI2 TAC1 CMIP NRBP2 ZNF274 EZH2 KREMEN2 CXCR4 KCTD15 UBE2T TGFB3 IKZF3 KCNC4 RELT PAK1 IL17D MCM3 NR4A2 MAST2 ASF1B NCKIPSD EGR4 TOE1 SLCO5A1 MYBL2 SLC10A3 DCTPP1 TCF19 F11R EVA1C PRRT4 CENPV RADIL PROB1 P3H2 KCNAB3 HES6 LRRC3 CBX2 C2CD4C SIK2 ANKRD9 AXIN2 GNAL DNAJA4 KIAA1671 HABP4 MAP3K14 NSD2 LRRC20 ITPRIPL1 CTSV NR4A3 GPC2 MYOM2 TIMELESS TSEN54 ZNF692 HS3ST2 PRELID3A CDCA4 MTCL1 PAQR8 PRRG4 DLX1 POLE MAST3 ZNF18 PHLPP1 MGAT5 LRIG1 RHPN2 TLE1 HADH RNF144A NHSL3 PPP1R14C CPNE7 POU3F2 NRARP ARSI PCNA EIF1AD GDNF SLBP PLEKHG3 CEP85 NDE1 HAGHL MCM5 RPA1 CCNF SSBP2 MACROH2A2 DHTKD1 TSLP TTL CDT1 NTF3 SBK1 DUSP2 MCM2 USP13 FSTL3 CCNE1 CASP2 RBM38 KLHL29 DMC1 RAB15 HES4 WNT9A TYRO3 SYT12 NCS1 PHF19 GINS3 LINGO1 IMPA2 VSIG10 PGBD5 TMEM97 SPTBN2 TUB RHOV MCM10 E2F1 CHAF1A CX3CL1 RECQL4 RAD51 POLA2 TAMALIN FOXD2 SMCO4 SAC3D1 RNF166 ZNF672 MYRF CDC6 RGS12 PDGFA SSBP3 PTMA NPAS4 C3orf52 UNG RIBC2 AGAP1 FBF1 SLC25A19 RRM2 GAREM2 NR6A1 AIF1L SLC6A17 NBPF11
Column: mbo002183813st2.xlsx-TableS2B-Table_S2B_Figure_3A_A_comparison_of_gene_sets_affected_in_a_MYR1-dependent_manner_-_MYR1-dependent_ASP5-dependent

Genes (116): ROBO3 RCSD1 SIRPA PPP1R3G GTPBP1 KIFC2 NRIP3 ZHX2 THAP2 PCSK9 SLC43A2 MLLT6 SHMT1 SIPA1 PRKCD GSE1 PNP LIPG KIRREL3 PLGRKT CCHCR1 TFPI2 AK4 MYH11 LSM2 LZTS1 NBEAL2 TSPAN12 RGS16 SBSN HAUS5 TRABD2A NLGN3 FMNL3 CAND2 CEP250 SCD NFKBIA BHLHE40 NRP2 GLB1L2 GPRC5A CFLAR ZFPM1 CBX7 ESPL1 FADS2 SEMA6A EDN1 DUS4L ATF3 USP2 TBC1D1 CYP27B1 NACC2 IGSF3 ANKRD44 RASL10B DENND3 FAHD2A PRPF40B HTR7 HAUS4 IGF2BP1 DUSP8 WNT3 RIC3 NTN1 MAMDC4 NAV2 RHOU CSF2 KLHL36 SLC6A16 NES MOB3B SYTL4 ITPR3 CARHSP1 GFPT2 BTN2A2 KIAA1614 DYNLT4 STXBP1 IDH2 DIRAS1 HDHD3 EMP2 FAAP24 PPP1R15B GPC4 DUSP16 CCN1 ADAMTS9 GADD45B FANCG TGFA MPP2 B3GNT5 PIGZ LYPD6 HIVEP3 STAR ABTB3 NINJ1 RHBDF2 NFATC2 MICALL2 UPK1A SLC8A3 RHCG ADAMTS4 KYAT1 RALGPS1 ITGA7 WWC1
Column: mbo002183813st2.xlsx-TableS2C-Table_S2C_Figure_3A_A_comparison_of_gene_sets_affected_in_a_MYR1-dependent_manner_-_MYR1-independent_ASP5-dependent

Genes (319): ADAR CDKN2D NNMT PHACTR1 HMGCL MX1 WBP2 DEPP1 PNKD RAB3IL1 TNC S100A10 PPP1R3B JUN TXNIP SPATA31E1 HS6ST1 NDST2 COASY ATP6V0D1 IL19 RGS4 VGLL4 STK10 CCDC69 LRSAM1 APOL6 BTBD9 RUBCNL IFITM1 CDCA3 SUSD6 RAB5B OAS3 ETV7 RETREG3 AARS2 UBE3B SPATA6L ACVR1B LTBR FBLIM1 ISG20 BOC GLYCTK PFKFB3 MAPKAPK2 VNN1 ARFGAP2 STAT2 LBP IL15RA C6orf132 DTX3L AP3S2 BATF3 GLMP ASB6 PRAF2 AP5S1 SMAD7 RGMA TOM1L2 ARF3 IL4I1 LZTR1 RAP2B DDR1 CEBPB DHX16 TTC23 FAM234B GGN GBP4 STARD8 EPSTI1 FOSL2 ACSS3 ZCCHC24 ATG13 BCAR1 PIM1 APOBEC3G EBI3 TEP1 PSEN2 TNS2 PRKD2 IFI30 PSMB10 MOB3C CLIP3 ZNF689 LRG1 C1QTNF6 SESN2 FLCN NOD1 SUFU TRIM69 ABCG1 CHI3L1 TAF8 SOCS1 ARHGEF17 RNF24 APOL1 TP53INP1 MMP14 EPB42 IRF9 KIAA1755 ANK1 PLEKHA4 OSCP1 PPFIBP2 JAK3 EMILIN2 RGS3 NLRC5 TRAPPC3 ARHGEF37 PSKH1 HJURP SEC24C IL24 IFI35 COQ8B PKN1 POLR3A TRIM21 MMP1 UBE2L6 IL1RN FBXO6 GNA14 MCHR1 FAM43A IKBKE UBOX5 SH3BP2 POC1A PSRC1 EGR1 OAS1 PKIG SLC25A28 RIPOR3 VDR SLC12A8 KCTD10 CDC42EP4 CDC20 MX2 TNFRSF1B TG SPRED3 MAVS SEMA6B MINDY1 DCTN2 PIK3IP1 FCGR2B CEMIP COPG1 FCMR NCKAP5L PRDM1 ACP6 TM4SF1 IRF7 SERPINE1 TNFRSF8 ADAMTS15 CDC25B NDRG1 ASPHD2 PLEKHM2 SHC1 BRD8 GPR37 TRIM25 CTNND1 PHF21A PSMB8 MVP CYP26B1 NATD1 CUL7 ATP2B3 IER3 BTN3A1 CD7 SPSB1 ISY1-RAB43 APOL3 CBLN3 AAAS DTX4 HDAC7 STOM TCTA TBC1D22B HLX HSPA12B TMEM255B CPT2 C3 WBP1L YIPF3 RTP4 TSC22D4 RRAGC SOCS3 TOMM40L ACOX2 PXN SZT2 YPEL3 MARCHF2 STING1 BCL6 DYRK1B TAP1 PRR5 SFXN5 FAM107A MED27 SIPA1L2 GYG2 GBF1 BCL9L PLPP7 TUBB1 SHISA5 UBA7 SLC6A6 DHX8 MRPL10 HSD17B7 SDSL NECAP1 KCNE4 SNX29 ENG TBC1D2B EPS8L2 BAZ2A PSD4 TRIM16 PICK1 ELL TRIM38 ZDHHC9 PTGIR TTC21A CA12 CDKN1A COL27A1 IP6K1 CCDC184 FLOT2 SERPINB1 ANGPTL4 SLC25A25 STARD13 ATG2A GYS1 FPGS DLL1 ZFP36 MRPL2 DHX58 TRIB1 ZMIZ1 CSRNP1 ZSWIM1 ELMO2 AP5Z1 TRAF3IP2 ZNF500 C2orf68 SLC7A7 KIF20A TEX29 SLC15A3 PLK1 LRP10 C5AR2 DENND2B TMEM217 A4GALT SPOCD1 TGM2 TAPBP VPS33B FCRLB NKD2 TNFRSF14 IFFO2 BATF2 PLEKHF1 WARS1 TADA3 LRRC32 IRF1 PPM1H FLT3LG USP18 GTSE1 GRAMD1A MAX TRAFD1 WDR25 ABCF3 ZFYVE28 TMEM204 CARS1 ZFYVE26
Column: mbo002183813st2.xlsx-TableS2D-Table_S2D_Figure_3B_A_comparison_of_gene_sets_affected_in_a_MYR1-dependent_manner_-_MYR1-dependent_ASP5-independent

Genes (62): TNS3 SEMA4B PLEKHM1 RBMS2 PML USP19 APOL2 BAG3 DNTTIP1 PPP2R5B SUPT6H POR OSBP TBCC RNF185 MYD88 VIPAS39 PEX11B SBNO2 TNFRSF1A ANPEP MAPK14 TTC9C CCL26 DMAP1 CISH SYS1 GATAD2B CTDSP2 TP53 EXD2 ZFYVE1 KDM4B SP110 BAK1 PITRM1 HRH1 EDA2R MTHFR HELZ2 AMOTL2 CEBPD SLC25A44 ASB8 RASL12 TMEM115 TFE3 PCTP HK1 IPO13 SECTM1 UBALD2 MED8 BCL3 KDM4A CALHM2 SERTAD1 ARAP1 CDC42EP2 DEPTOR MTMR3 ITPKC
Column: mbo002183813st2.xlsx-TableS2E-Table_S2E_Figure_3B_A_comparison_of_gene_sets_affected_in_a_MYR1-dependent_manner_-_MYR1-dependent_ASP5-dependent

Genes (26): FAM53C SLC26A11 ABHD17C CYGB MAP1A HINFP KCTD1 CCDC86 RAB38 NDUFS8 LASP1 SNAPIN ZBTB7B PDHB TWIST1 ARMCX6 HOXA11 EIF2B2 OXA1L SHF IFT46 ATP6V1H LURAP1L KDM5C PFDN1 VMA12
Column: mbo002183813st2.xlsx-TableS2F-Table_S2F_Figure_3B_A_comparison_of_gene_sets_affected_in_a_MYR1-dependent_manner_-_MYR1-independent_ASP5-dependent

Genes (354): AXIN2 PTGER2 SLC25A19 CENPM RFC5 GJA5 FN3K EGR3 RALGDS CASP2 RTN4RL1 DUSP2 PPP1R3C POLE LIG1 HMGB3 GMPS RELN SLC1A5 RRM2 CEP72 AMPH NSD2 RTN3 NOTCH1 AREG CNN3 CX3CL1 SLC31A1 HTRA2 SPTB PROK2 RPA1 DCLRE1B GPHN CENPN GINS3 LIPE MRTO4 FGFR3 RIBC2 SPTBN2 EXOSC2 HADH ARG2 UCK2 LCAT SFMBT1 GGA2 CCT2 PDGFA PRIM1 CKS2 ADORA2B GINS1 OLFM1 M6PR IL17RB LMNB1 UNG ARTN RPS6KA1 TRAF2 GEM FOXO1 PARP2 SH3BP5 EFS CXCL16 BDNF LLGL2 CDK2 BCL2 DKC1 RBBP7 POLE3 PRPS2 PCDH7 SLC29A1 SLC19A1 COCH SHOX2 SLBP CPOX PCNT NRTN ADCY1 MAST3 GAB2 FUS CKB TENT5C CXCR4 SRSF2 BMP2 SRD5A1 HBEGF DUSP4 MACROH2A2 UBR7 POLD1 TRIM28 TXNRD1 CCND3 BARD1 H2AZ1 NR6A1 PPM1G PMS2 ABHD6 ERN1 TYRO3 NXT1 GINS2 FASN FADS1 PTHLH MCM5 CLN6 WNT16 UCK1 GEMIN4 PAICS NUDT19 UBE2T POLR3K FKBP4 ESR2 LDHA GABBR1 PRPS1 SNN CBX1 DOCK2 TCF19 ASF1B KIT PCNA DEF6 ISG20L2 ICOSLG MCM4 EZR CEBPA PAK1 ENDOD1 SLC10A3 MAPRE1 SLC25A4 BCL2L11 TRAF1 LDLRAP1 UBE2S DUSP5 CD83 PC ID2 GCK SLC30A3 SPAG4 LRIG1 PER1 JAG2 NFIB SAC3D1 E2F1 SIK1 HNRNPD KCNH1 CHAF1A HELLS TM7SF3 ARL3 FOXC2 WEE1 LSR CNBP MYBL2 TYMS KLF4 POLR2H PLAGL1 TFDP1 RNF19B DPYSL4 NTF3 FOSB H2AX TIMELESS TIPIN SOCS2 CHRNA5 KCNJ8 KLF2 FEN1 CYP2S1 PITPNC1 NOLC1 NCS1 DCTPP1 TMEM100 EHD1 MTHFD1 TGIF2 MSH2 PSMC3IP ATF5 CHKA NEDD9 KMT5A DGCR8 ST3GAL6 ODC1 FANCC EFNA5 CDKN2C MMP9 EEF1AKMT1 TUBGCP3 RAB4A FZD5 COL5A3 FKBP5 CACYBP RFC2 RBM38 CNOT9 HAS1 STMN1 TMEM164 STARD7 SKP2 EPHB4 PABPC4 ENO2 NUDT11 MAFB PTGER4 ISOC1 ARRB2 SRSF7 OPN3 MCM3 DNAJA4 SCARB1 POLD3 PITX2 FABP5 PSMG1 ARF6 TGFB3 ABCG2 MPP1 GPR3 E2F5 ORC6 EIF4EBP1 DUSP1 PAXIP1 CASP6 NUCLEOLIN FOS EZH2 TCHH PIK3R3 KPNB1 KCNK5 DNMT1 TOB1 POLA2 RHOB NR4A1 NHERF1 NFKBIB NOP56 PIDD1 MBOAT2 AKAP1 CBS FZD8 RANBP1 SDC4 SLC25A17 TMPO CLCF1 SET DYNLL2 SLC1A4 FBL DONSON BCL11B CDC6 MAGEE1 CHST1 PA2G4 UCP2 IMPA2 CDC25A NEFH NASP INHBB SNAP25 GDNF PFKP RAD51 FZD1 TMEM97 MSX1 PPARD FZD7 PIM3 FSTL3 NR4A2 POLR2D LHX2 SLC2A4 COL2A1 NR4A3 INSM1 RPA2 MCM2 GAL SYT12 BAIAP2 CITED2 MYOM2 BTG3 CHEK1 PDLIM3 CDK5R1 YWHAH CCNF ANKH MCM6 SLC7A1 HES6 TCF7 APEX1 NECTIN1 SLC5A6 NPTX2 POP7 SLC25A13 WNT1 CSRP2 E2F2 TLE3 PARD6G NCAPH2 RAD9A MCM7 XRCC3 CCNE1 TRAF4
Column: mbo002183813st6.xlsx-Table_S6A-Unnamed_1

Genes (187): TGFB3 PNP DMC1 CEP72 NAV2 EZR RAD51 SFMBT1 HADH MYBL2 PCSK9 MTHFD1 CCNF CEP250 DCLRE1B SLC1A4 PPP1R15B SHMT1 PIK3R3 NINJ1 RPS6KA1 TRAF2 NR4A1 IL17RB LIG1 MAST3 SCD XRCC3 SLC29A1 GPC4 BHLHE40 SLC19A1 ARRB2 MCM7 DUSP2 DUSP5 PROK2 TCF7 IMPA2 OPN3 YWHAH DUSP1 TCF19 SIRPA PAK1 FADS2 UBE2T MAST2 CHAF1A MYH11 CENPM TRAF4 HTR7 LRIG1 CCN1 RNF19B MCM2 NXT1 NR4A3 POLD1 TGFA CDK2 ITGA7 DNMT1 PITPNC1 SLC2A4 HES6 LIPE GADD45B SIK1 NLGN3 MPP2 NFKBIA CFLAR LMNB1 LCAT NRP2 CASP2 RRM2 TMEM97 EMP2 CNIH2 SPTBN2 CX3CL1 PSMC3IP ADCY1 RHBDF2 TIPIN NFIB SCARB1 NPTX2 RTN4RL1 AK4 FADS1 TFPI2 UCP2 AXIN2 TLE3 TRAF1 GPR3 CDC6 DCTPP1 POLA2 FGFR3 IDH2 FOSB NSD2 NECTIN1 RHCG FZD1 PPARD CDK5R1 PARD6G PRKCD CSF2 TIMELESS FZD5 CKB RIBC2 E2F2 HAS1 WWC1 CD83 TYRO3 POLE RALGDS ORC6 GINS2 HBEGF SLBP CSRP2 NOTCH1 LHX2 EDN1 MAFB SAC3D1 PDGFA ESPL1 SLC7A1 NASP MYOM2 RFC5 RPA1 PSMG1 CBS PRIM1 GINS3 FANCC EFS MACROH2A2 FSTL3 WNT1 NR6A1 TYMS ENO2 RGS16 TMEM164 CDC25A FASN ASF1B NR4A2 E2F1 MCM5 PARP2 NCS1 PCNA MCM4 CCNE1 CHRNA5 ATF3 MMP9 GINS1 GFPT2 NTF3 UNG SYT12 CXCR4 TGIF2 PIDD1 TLE1 MCM3 BMP6 EHD1 GDNF EZH2 FOXC2 SLC30A3
Column: mbo002183813st6.xlsx-Table_S6B-Unnamed_1

Genes (137): CYP26B1 GBP4 ANK1 PML DTX4 GNA14 FOSL2 NDRG1 POR PSEN2 BATF3 SMAD7 TAPBP FBXO6 MYD88 VDR MINDY1 PSMB10 PTGIR MAPKAPK2 TNFRSF8 TRAFD1 PRDM1 CISH IRF9 FCGR2B BAZ2A WARS1 ADAR RTP4 TAP1 UBA7 CDC42EP2 IL15RA HSD17B7 TM4SF1 IFI30 HK1 USP18 BATF2 NLRC5 IFI35 CDCA3 BCL6 BCL3 SLC25A28 MMP1 TXNIP CA12 RAP2B IL4I1 KDM4B TRIM25 OAS1 MVP SERTAD1 TP53 DEPTOR MAPK14 CDC42EP4 SOCS1 ANPEP EGR1 FCMR VNN1 BAK1 SOCS3 PXN ANGPTL4 IRF7 CEBPD NDST2 FLT3LG PIM1 TNFRSF1B ISG20 TP53INP1 ACVR1B UBE2L6 NOD1 JUN HRH1 SERPINE1 IER3 NNMT ZMIZ1 EPSTI1 SECTM1 ZFP36 ACOX2 TRIB1 PRAF2 TGM2 ENG APOL6 SLC6A6 IRF1 SP110 MX1 BAG3 EPB42 LTBR HMGCL PFKFB3 KIF20A IFITM1 TNFRSF1A APOBEC3G CPT2 CDKN1A S100A10 SPSB1 TNC STOM OAS3 PSMB8 PPP2R5B PLK1 LRP10 DHX58 GYS1 C3 DLL1 CEBPB EBI3 SHC1 RGS4 CD7 MX2 CDC20 CDC25B BCAR1 STAT2 TRIM21 EPS8L2 ATP6V0D1 MMP14
Column: mbo002183813st7.xlsx-Table_S7A-Unnamed_1

Genes (17): ATP6V1H SECTM1 MYD88 PDHB SP110 MAPK14 POR BAK1 PML KDM4B CISH TNFRSF1A BCL3 SERTAD1 OXA1L NDUFS8 DEPTOR
Column: mbo002183813st7.xlsx-Table_S7B-Unnamed_1

Paper: PMC5885026 (part 1 of 3)
